Paper: PMC4229024
Source: Rummagene, which extracts columns of genes from supplementary tables. Genes are given as human symbols even where the study used another organism, and not in the table's order.

Column: jvh0021-0264-sd1.doc-1-Gene_name; jvh0021-0264-sd1.doc-2-Gene
Caption: accompanying cirrhosis. The clinicopathological characteristics of the patients with HCC are shown in Table **S1**  Table S1: Clinicopathological parameters of 116 patients with HCC.Table S2: summary of primers sequences for methylation assay and the size of the PCR products.Table S3: Methylation status of the SOCS family in HCC cell lines
Genes (8): CISH SOCS1 SOCS2 SOCS3 SOCS4 SOCS5 SOCS6 SOCS7
